Paper: PMC12102096
Gene lists read by software from the paper's tables and supplementary files (Rummagene). Names were converted to human gene symbols, whatever the organism studied; row order is not kept.

Column: 12015_2025_Article_10853.nxml-Table_1-Unnamed_0
Genes (6): THY1 CD19 PTPRC NT5E CD14 CD34
